Paper: PMC11127059
Source: Rummagene, which extracts columns of genes from supplementary tables. Genes are given as human symbols even where the study used another organism, and not in the table's order.

Column: pnas.2402540121.sapp.pdf-1-Gene_name
Genes (7): CXCL10 IFIT1 IFIT2 IFNB1 IFNL1 ISG15 RSAD2

Column: pnas.2402540121.sd01.xlsx-ISGs_Combined-Unnamed_0; pnas.2402540121.sd01.xlsx-ISGs_Combined-Unnamed_8; pnas.2402540121.sd01.xlsx-ISGs_Combined-Unnamed_16; pnas.2402540121.sd01.xlsx-ISGs_Combined-NL63; pnas.2402540121.sd01.xlsx-ISGs_Combined-Unnamed_32; and 1 more
Genes (109): ADAR B2M BATF2 BST2 C1S CASP1 CASP8 CCRL2 CD47 CD74 CMPK2 CMTR1 CNP CSF1 CXCL10 CXCL11 DDX60 DHX58 EIF2AK2 ELF1 EPSTI1 GBP2 GBP4 GMPR HELZ2 HERC6 HLA-C IFI27 IFI30 IFI35 IFI44 IFI44L IFIH1 IFIT1 IFIT2 IFIT3 IFITM1 IFITM2 IFITM3 IFNAR1 IFNAR2 IL15 IL4R IL7 IRF1 IRF2 IRF7 IRF9 ISG15 ISG20 JAK1 LAMP3 LAP3 LGALS3BP LPAR6 LY6E MOV10 MVB12A MX1 NCOA7 NMI NUB1 OAS1 OAS2 OAS3 OASL OGFR PARP12 PARP14 PARP9 PLSCR1 PNPT1 PROCR PSMA3 PSMB8 PSMB9 PSME1 PSME2 PTPN1 PTPN11 PTPN6 RIPK2 RNF31 RSAD2 RTP4 SAMD9 SAMD9L SELL SLC25A28 SOCS1 SOCS3 SP110 STAT1 STAT2 TAP1 TDRD7 TENT5A TMEM140 TRAFD1 TRIM14 TRIM21 TRIM25 TRIM26 TRIM5 TYK2 UBA7 UBE2L6 USP18 WARS1
